Paper: PMC4973689
Gene lists read by software from the paper's tables and supplementary files (Rummagene). Names were converted to human gene symbols, whatever the organism studied; row order is not kept.

Column: AJT-15-2795.nxml--Unnamed_0
Caption: lymphoid cells (ILC) are effector cells contributing to the early immune responses against microbes **1**  Cell surface phenotype of human and mouse ILC subsetsCCR6CD4CD7CD25CD56CD90CD94CD103CD117CD127CD161CRTH2ICOSIL‐1bRIL‐12RBIL‐23RNKp44NKp46Sca1ST2
Genes (12): CCR6 CD4 CD7 ICOS IL7R ITGAE KIT KLRB1 KLRD1 NCAM1 PTGDR2 THY1
